Paper: PMC5941489
Gene lists read by software from the paper's tables and supplementary files (Rummagene). Names were converted to human gene symbols, whatever the organism studied; row order is not kept.

Column: 12920_2018_366_MOESM1_ESM.xlsx-CNV_analysis--BL12965_66_67-Unnamed_8
Caption: single nucleotide polymorphism (SNP) array testing. The breakpoint on chromosome 7 was localized between chr7_**1**  SNP array datasheet of the proband and the parents. (XLSX 16 kb)
Genes (15): ADAMTS19, ANKRD12, ANKS1B, BRD2, CROCC, GSTA2, IL1RAPL2, MGAM, PARVA, PSD3, SLC9A9, SPATA45, SWT1, TSBP1, ZNF761
